Paper: PMC7185095 (part 1 of 2)
Gene lists read by software from the paper's tables and supplementary files (Rummagene). Names were converted to human gene symbols, whatever the organism studied; row order is not kept.

Column: aging-12-102983-s005..xlsx-DEAS_MALE_LUAD-symbol
Caption: through compound effects (Figure 2F). The detailed characteristics of DEAS events are shown in **Supplementary Table 3**
Genes (1909): ABCA9, ABCB9, ABCC4, ABCC9, ABCF2, ABHD11, ABHD12, ABHD14B, ABI1, ABLIM1, ABLIM2, ABR, ABTB1, ACACA, ACBD4, ACIN1, ACOT7, ACOT9, ACOX3, ACOXL, ACP3, ACP5, ACSL1, ACSS2, ACTB, ACVRL1, ACYP2, ADAM15, ADAMTS12, ADAMTS2, ADAR, ADD3, ADGRF5, ADGRG1, ADIRF, ADK, ADNP, ADRA1A, AFDN, AFMID, AFTPH, AGAP3, AGPAT2, AGR3, AGTPBP1, AHCYL1, AHCYL2, AHRR, AK2, AK7, AK9, AKAP13, AKAP17A, AKAP6, AKIP1, AKR1A1, ALG2, ALG3, ALG9, ALS2CL, AMPD3, AMZ2, ANAPC10, ANAPC11, ANAPC13, ANAPC5, ANGPT1, ANK2, ANK3, ANKDD1A, ANKHD1, ANKLE2, ANKRD10, ANKRD12, ANKRD29, ANKRD33B, ANKRD42, ANKRD44, ANKRD46, ANKRD65, ANTXR1, ANXA6, AOPEP, AP1B1, AP1S2, AP1S3, AP2B1, AP2S1, APBB2, APEH, APH1A, APLP2, APMAP, APOC1, APOC2, APOL1, APOLD1, APP, APTX, AQP1, ARAP1, ARFIP1, ARGLU1, ARHGAP12, ARHGAP24, ARHGAP45, ARHGAP8, ARHGAP9, ARHGDIA, ARHGDIB, ARHGEF1, ARHGEF10L, ARHGEF11, ARHGEF25, ARHGEF28, ARHGEF3, ARHGEF39, ARHGEF4, ARHGEF9, ARK2C, ARK2N, ARL6, ARL6IP4, ARMC10, ARMC6, ARNT, ARPC1B, ARPC5, ARRDC2, ARSB, ARV1, ARVCF, ASB8, ASH2L, ASL, ASPH, ATAD2, ATF5, ATF7, ATG16L1, ATG16L2, ATP13A2, ATP2A2, ATP2C1, ATP5F1C, ATP5F1D, ATP5MC1, ATP5MF, ATP5MJ, ATP5PD, ATP5PF, ATP6V0A1, ATP9B, ATPAF2, ATXN2L, AUH, AUNIP, AZI2, B3GALNT2, B4GALT2, B4GALT7, B9D1, BABAM2, BAG1, BAIAP2, BANF1, BAX, BAZ2B, BBS5, BBS7, BCAM, BCAP29, BCAP31, BCAS3, BCL2L11, BCL2L13, BEAN1, BEX3, BICD1, BIN1, BKGD, BLOC1S1, BLOC1S6, BMP1, BOD1, BOLA3, BORCS8, BPTF, BRD4, BRD7, BRD8, BRI3, BRIP1, BRSK1, BSCL2, BSDC1, BSG, BTD, BTF3, BTNL9, BUB3, C19orf53, C1RL, C1S, C20orf96, C21orf58, C2CD2L, C2CD5, C2orf81, C6orf141, C8orf34, C9orf85, CA5B, CAB39L, CABIN1, CACNA2D4, CACNB3, CALD1, CAMK1D, CAMK2D, CAMK2G, CAMLG, CAMTA1, CAMTA2, CANT1, CAPG, CAPN10, CAPN3, CAPN8, CAPRIN1, CAPS, CAPZB, CARD14, CASK, CASKIN2, CASP10, CASP8, CAST, CATSPERD, CAV1, CBX3, CBY1, CC2D2A, CCAR1, CCDC107, CCDC141, CCDC157, CCDC186, CCDC24, CCDC40, CCDC51, CCDC77, CCDC88C, CCDC90B, CCND3, CCNDBP1, CCNG2, CCNL1, CCNL2, CCNT2, CCPG1, CCSER2, CCT3, CCT7, CD164, CD300LG, CD44, CD47, CD55, CD68, CD99, CD99L2, CDC14B, CDC23, CDCP1, CDH11, CDH23, CDHR4, CDIP1, CDK14, CDK2AP1, CDK5, CDYL, CEACAM1, CELF1, CELF2, CENPI, CENPK, CENPM, CENPN, CEP112, CEP57, CEP57L1, CERS2, CERS5, CFAP144, CFAP157, CFAP221, CFAP43, CFAP65, CFAP68, CFH, CFLAR, CGREF1, CHCHD4, CHCHD7, CHD3, CHEK1, CHID1, CHN1, CHORDC1, CHRNB1, CHST15, CHTF8, CHURC1, CIAO2A, CIMAP1B, CIRBP, CIZ1, CKLF-CMTM1, CLASP1, CLASP2, CLCC1, CLCN3, CLDN11, CLDND1, CLEC12A, CLEC16A, CLEC2D, CLIC5, CLIP1, CLIP4, CLK1, CLK4, CLN3, CLPP, CLSPN, CLSTN1, CMC2, CNBP, CNDP2, CNIH1, CNIH4, CNKSR2, CNN2, CNOT1, CNOT8, CNTROB, COA1, COA8, COASY, COBL, COBLL1, COL12A1, COL16A1, COL4A6, COL6A3, COMMD4, COMMD5, COPE, COPS3, COQ4, COQ6, CORIN, COX16, COX20, COX4I1, COX6C, CPAMD8, CPEB2, CPSF7, CRACR2B, CRAT, CREBZF, CRELD1, CRELD2, CREM, CRIP1, CROCC, CROT, CRYAB, CRYZ, CSDE1, CSMD2, CSNK1G3, CSNK2A1, CSRNP1, CSTF2, CSTPP1, CTBP1, CTBP2, CTDSPL, CTNNB1, CTNNBIP1, CTNND1, CTSE, CTTN, CUL1, CUTC, CXADR, CXCL12, CYB561, CYB561A3, CYB561D2, CYB5D2, CYBC1, CYP2R1, CYP3A5, CYREN, CYRIB, D2HGDH, DAB2, DAGLB, DAP3, DAPK1, DAZAP2, DBI, DBN1, DBNDD1, DCAF8, DCLRE1C, DCTD, DCTN2, DCUN1D2, DDX23, DDX42, DDX52, DECR1, DEF8, DENND2A, DENND3, DENND4C, DEPDC5, DERA, DGCR6L, DGKE, DGKZ, DHCR24, DHRS12, DHRS4L2, DIDO1, DIPK2B, DIS3L2, DIXDC1, DLC1, DLG3, DMAC2, DMAC2L, DMKN, DMTF1, DMWD, DNAAF4, DNAH14, DNAI4, DNAJB12, DNAJB13, DNAJC19, DNASE1, DNASE1L3, DNMT3A, DNPH1, DOCK6, DOCK9, DOLPP1, DPF2, DPYSL2, DRAM1, DSP, DST, DTNA, DTNB, DTX3, DUS4L, DUSP6, DUT, DVL1, DYNC1I2, DYRK1B, DYSF, EBAG9, EBPL, ECHDC1, ECI2, ECM2, ECT2, EDEM2, EDIL3, EEF1A1, EEF1B2, EEF1D, EEF1E1, EEF1G, EFCAB14, EFEMP1, EFNA5, EGFL6, EGFL7, EHBP1, EIF3C, EIF3H, EIF3J, EIF3K, EIF4A2, EIF4E2, EIF4G1, EIF4H, EIF5A, EIF6, ELMO1, ELOB, ELOC, ELP3, EMC4, EMC8, ENAH, ENDOV, ENOPH1, ENPP2, ENSA, ENTPD1, ENTR1, EOLA1, EOLA2, EPB41, EPB41L2, EPB41L5, EPHB2, EPOR, EPPIN, ERBB2, ERBIN, ERCC1, ERG, ERI2, ERLIN2, ETFRF1, EVL, EXD3, EXOC1, EXOC6, EXOC7, EXOSC3, EZR, F11R, F8, FAAP100, FADS1, FAM111A, FAM114A1, FAM120C, FAM135A, FAM149A, FAM222B, FAM47E-STBD1, FAN1, FANCA, FANCD2, FANCL, FARP1, FARP2, FASTK, FAT3, FAXDC2, FBLIM1, FBLN1, FBLN2, FBLN5, FBP1, FBXL20, FBXL22, FBXO4, FBXO44, FBXO5, FBXO7, FBXO9, FCGR3A, FCGRT, FDFT1, FEZ1, FEZ2, FGD3, FGD4, FGF13, FGFR1OP2, FGFR2, FGFR4, FHIP1B, FILIP1, FIP1L1, FIS1, FKBP11, FKBP8, FLCN, FLNA, FLNB, FLT1, FLVCR2, FMO5, FMR1, FN1, FNBP1, FNDC3A, FOXP1, FPGT, FPR1, FRG1, FRMD4B, FSAF1, FTO, FXYD1, FXYD3, FYN, FYRD1, G2E3, G6PC3, GABARAP, GABPA, GABPB1, GADL1, GALK1, GALK2, GALNT4, GALNT6, GANAB, GANC, GAPDH, GAPVD1, GAREM2, GAS7, GATD3, GCFC2, GCHFR, GCNT2, GCOM1, GDAP2, GET1, GFOD1, GFUS, GGACT, GGT1, GIGYF2, GIMAP6, GINS3, GINS4, GIT2, GK, GK5, GLG1, GLIPR1L2, GLS, GLUL, GLYR1, GMPPA, GNAS, GNB2, GNB5, GOLGA2, GOLGA4, GOSR1, GOSR2, GPATCH2, GPBP1, GPC4, GPR107, GPR137, GPR35, GPR68, GPS1, GPS2, GRAMD2B, GRB2, GRB7, GREB1, GRIK2, GRK6, GRTP1, GSDMD, GSN, GTF2H2C, GTF2I, GTF2IRD2, GTF3C1, GUCD1, GUK1, H2AC6, H2AZ2, HAGH, HAS3, HAUS4, HAUS7, HCAR1, HCFC1R1, HDAC4, HERC6, HERPUD1, HES4, HEXB, HHEX, HIBCH, HIGD1B, HLF, HM13, HMCN1, HMGA2, HMGB1, HMGCLL1, HMGN1, HMOX2, HNRNPC, HNRNPDL, HNRNPF, HNRNPH3, HNRNPK, HNRNPL, HNRNPLL, HNRNPM, HNRNPU, HNRNPUL1, HOATZ, HPCAL1, HPS1, HS2ST1, HSF2, HSPA14, HTRA2, HYAL1, IAH1, ICA1, ICE2, ICMT, IDH3B, IDI1, IER3IP1, IFI35, IFNLR1, IFRD2, IFT172, IFT20, IFT25, IFT46, IFT80, IGF1, IKBKG, IL11RA, IL15, IL15RA, IL17RC, IL17RE, IL18BP, IL1RAP, IL1RN, IL32, IL4I1, IL7R, ILF3, ILK, IMPDH1, INCENP, INF2, ING3, INO80E, INPP4B, INSR, IP6K2, IPO11, IQCH, IRAK1, IRF2BP2, IRF3, IRF7, IRX2, ISCA1, ISCU, ISLR, ISOC2, ITGAE, ITGB1BP1, ITGB4, ITGB6, ITGBL1, ITIH5, ITPRID2, ITSN1, JAM2, JHY, JOSD2, JRKL, JTB, KANK1, KANK2, KANK3, KANSL1, KANSL1L, KANSL2, KANSL3, KCNAB2, KCNN3, KCTD20, KDM1A, KDM2A, KDM2B, KDM4B, KDM4C, KDM5B, KIAA0040, KIAA0513, KIAA1191, KIAA1217, KIAA1328, KICS2, KIF13A, KIF16B, KIF4A, KIF9, KIFC3, KLC1, KLF3, KLHL23, KLHL42, KLHL5, KLHL7, KLK10, KMT2E, KMT5A, KMT5B, KRTCAP3, KTN1, L3HYPDH, LAMA3, LAMA4, LAMB2, LAMB3, LAMP2, LARP6, LAS1L, LCORL, LDB1, LDB2, LEPR, LETMD1, LGALS8, LGALS9, LILRB4, LIMA1, LIMCH1, LIMK1, LIMK2, LIMS2, LITAF, LLGL2, LMO3, LMO4, LMO7, LMTK1, LNPK, LONRF1, LRP2BP, LRRC23, LRRC32, LRRC36, LRRFIP1, LRRFIP2, LSAMP, LSR, LTAP1, LTBP1, LTBP3, LTBP4, LTBR, LTF, LY6E, LY75, LYNX1, LYRM2, LZTFL1, MACF1, MACROD2, MACROH2A1, MAD2L1BP, MAF, MAGED1, MAGED2, MAOA, MAP2, MAP3K12, MAP3K13, MAP3K7, MAP4, MAP4K4, MAP7, MAP7D3, MAPK1, MAPK13, MAPK3, MAPK7, MAPKAP1, MAPRE2, MARK2, MARK3, MARVELD3, MAT2A, MAT2B, MATCAP1, MAZ, MBD1, MBD2, MBD3, MBNL1, MBNL2, MBP, MCAT, MCF2L, MCF2L2, MCM7, MCMDC2, MCRIP2, MCTP2, MDFI, MDH2, MDK, MECOM, MED16, MED24, MED8, MEFV, MEGF6, MEGF8, MEIOC, MEIS2, MELK, MEST, METTL17, METTL25B, METTL26, METTL27, MFAP3L, MFF, MFGE8, MGST3, MICAL1, MID1, MIF4GD, MINK1, MIPOL1, MKNK1, MKNK2, MLPH, MLST8, MLXIP, MMP19, MMS19, MOCS2, MON1A, MORF4L1, MORF4L2, MORN1, MOSMO, MOSPD1, MOSPD3, MPDU1, MPI, MPRIP, MPZL1, MR1, MRFAP1, MROH1, MROH6, MRPL2, MRPL33, MRPS12, MRPS16, MRPS18C, MRPS25, MSI2, MSL1, MSLN, MTA1, MTA3, MTERF4, MTFR1L, MTHFS, MTIF2, MTMR1, MTMR10, MTMR11, MTMR3, MTRES1, MTURN, MTUS1, MTX1, MUC1, MUC4, MUTYH, MXD4, MXI1, MYADM, MYH10, MYH11, MYH14, MYL12A, MYL6, MYLK, MYNN, MYO18A, MYO1B, MYO1C, MYO5A, MYO5B, MYO6, MYO9B, MZF1, NAA38, NAAA, NABP2, NACA, NADK, NAP1L1, NAPRT, NARF, NAT1, NAXD, NBEAL2, NBPF11, NBPF12, NCBP2, NCOA4, NCOA6, NCOA7, NCOR2, NDRG2, NDUFA3, NECTIN2, NECTIN4, NEDD4L, NEDD8, NEIL3, NEK11, NEK2, NEK5, NEK6, NEO1, NEXN, NFATC4, NFE2L1, NFIB, NFIC, NFKBIA, NFYA, NFYB, NFYC, NHERF2, NIBAN2, NIM1K, NINJ2, NIPA1, NIPAL3, NKD2, NKX2-1, NLRC5, NME1-NME2, NNT, NOSTRIN, NPHP3, NPIPA2, NPIPA5, NPIPA8, NPM1, NPRL3, NQO2, NR1H3, NR2C2AP, NRG1, NSL1, NSMCE4A, NSUN4, NSUN5, NT5C, NT5C2, NT5C3B, NT5E, NTF4, NTM, NTMT1, NTPCR, NUB1, NUDT6, NUDT9, NUMA1, NUMB, NUP58, NUP62, NUTF2, NUTM2E, NWD1, NXPE3, ODAD2, ODF2, ODF2L, OGFOD2, ORC4, ORMDL1, OSBPL5, OSBPL8, OSBPL9, OSCP1, OSMR, OTUD5, OXR1, P2RX5, P4HA1, P4HA2, PAAF1, PABPC4, PACRGL, PADI4, PAICS, PAIP1, PAK1, PAK4, PALLD, PALM, PALM2AKAP2, PAM, PANK1, PANK2, PAPOLA, PAPSS2, PARD3, PARK7, PARPBP, PATJ, PAXBP1, PBRM1, PBX1, PBX3, PCBP2, PCBP4, PCDH7, PCDHA9, PCDHAC1, PCED1A, PCGF2, PCLAF, PCLO, PCM1, PCMT1, PCNP, PCSK5, PDCD2, PDE4D, PDE4DIP, PDE5A, PDGFA, PDHX, PDK1, PDLIM5, PDPR, PDXDC1, PELI3, PEX11A, PEX19, PEX5, PFKFB2, PFKFB4, PFKM, PGAP2, PGAP3, PGRMC2, PHACTR1, PHACTR2, PHC1, PHEX, PHF19, PHF20, PHF6, PHF8, PHKB, PHLDB1, PHLDB2, PHTF2, PI4KB, PICALM, PIDD1, PIGQ, PIGT, PIGX, PIK3C3, PIK3R1, PIP5K1A, PIP5K1C, PIR, PISD, PITPNM2, PKD1L2, PKIG, PKM, PKMYT1, PLA2G1B, PLA2G4F, PLAC8, PLAUR, PLB1, PLCB1, PLCB2, PLCB3, PLCD1, PLCE1, PLD1, PLEC, PLEKHA1, PLEKHA3, PLEKHM1, PLEKHM2, PLOD2, PLPP5, PLSCR1, PLXNB2, PMEPA1, PMP22, PNKP, PNPLA6, PNPO, PNRC1, POGK, POLL, POLR2H, POLR2J3, POLR3D, POSTN, PPAN, PPARG, PPCDC, PPCS, PPFIBP1, PPFIBP2, PPHLN1, PPIA, PPIE, PPIP5K1, PPM1M, PPOX, PPP1CA, PPP1R12B, PPP1R14A, PPP1R8, PPP2R1B, PPP2R5C, PPP3CA, PPP3CB, PPP4R1, PPP6C, PPRC1, PQBP1, PRC1, PRDM2, PRDX5, PREB, PRICKLE4, PRKACB, PRKAG1, PRKAG2, PRKAR1A, PRKAR1B, PRKCSH, PRKDC, PRKG1, PRKRIP1, PRMT2, PRMT5, PRPF40A, PRR13, PRR19, PRRC2C, PRXL2A, PSAP, PSENEN, PSIP1, PSMD10, PSMF1, PSMG3, PSMG4, PSPC1, PSTK, PTCD1, PTGDS, PTGER3, PTK2, PTK6, PTMA, PTMS, PTOV1, PTP4A3, PTPA, PTPMT1, PTPN2, PTPN23, PTPN3, PTPN6, PTPRB, PTPRE, PTPRM, PTPRS, PTRH2, PTS, PUF60, PUM2, PUS3, PXN, QKI, QSER1, QSOX1, R3HCC1L, RAB25, RAB28, RAB2A, RAB34, RAB3IP, RAB6A, RABEP2, RABEPK, RAC1, RAD51B, RALGPS1, RALY, RAMP1, RANBP1, RAP1GAP, RAPGEF2, RAPGEF3, RAPH1, RARA, RARG, RASEF, RASSF7, RASSF8, RBBP7, RBBP8, RBCK1, RBIS, RBM23, RBM33, RBM39, RBM4, RBM42, RBM47, RBM4B, RBPMS, RCAN1, RCAN2, RCC1, RCSD1, REPS1, RERE, RETREG2, RETREG3, REV1, REX1BD, RFC3, RFFL, RFX7, RGS12, RGS3, RHBDD1, RHOBTB2, RHOQ, RIC8A, RIF1, RIPK2, RNASE1, RNASEH2C, RNF10, RNF115, RNF14, RNF146, RNF149, RNF167, RNF214, RNF34, RNF44, RNF8, RNH1, RNMT, ROM1, ROMO1, ROR1, RPAIN, RPE, RPGR, RPGRIP1L, RPL13, RPL14, RPL15, RPL17, RPL21, RPL26, RPL27, RPL28, RPL30, RPL32, RPL34, RPL35A, RPL36, RPL37A, RPL38, RPL39L, RPL6, RPL7L1, RPL8, RPL9, RPLP0, RPP38, RPS14, RPS15A, RPS21, RPS24, RPS27A, RPS3, RPS3A, RRAD, RRBP1, RRN3, RSRC2, RTBDN, RTF2, RTKN2, RTN4, RUFY1, RUMY1, RUSC1, RUVBL1, RWDD3, S100A13, S100A2, S100A4, SALL2, SAMD4A, SAP30BP, SAXO4, SBDS, SBF1, SCAMP3, SCAMP5, SCAND1, SCARB1, SCD5, SCEL, SCGB3A2, SCIMP, SCLT1, SCLY, SCNM1, SCOC, SCP2, SCRIB, SCRN1, SCYL1, SDC2, SDC4, SDCCAG8, SDHA, SDHAF2, SDHC, SEC11A, SEC11C, SEC13, SEC16A, SEC16B, SEC22C, SEC24B, SEC31A, SEMA4D, SENP6, SEPHS1, SERF1A, SERF1B, SERPINA1, SERPINB5, SERPINH1, SESN1, SEZ6L2, SFR1, SFTPB, SGF29, SGK1, SGO1, SH2B1, SH2D3C, SH2D4A, SH3BP2, SH3GL3, SH3KBP1, SH3PXD2A, SHC1, SHISA9, SHROOM4, SIAH1, SIGIRR, SINHCAF, SKIC8, SKP1, SLAIN2, SLC11A2, SLC15A3, SLC16A5, SLC19A1, SLC1A5, SLC22A15, SLC25A1, SLC25A13, SLC25A25, SLC27A1, SLC29A1, SLC2A13, SLC31A1, SLC34A2, SLC35A2, SLC35A3, SLC35E2B, SLC35F5, SLC36A4, SLC38A5, SLC39A13, SLC39A8, SLC3A2, SLC44A1, SLC44A2, SLC47A1, SLC48A1, SLC49A3, SLC4A2, SLC50A1, SLC52A1, SLC5A6, SLC66A2, SLC66A3, SLC67A1, SLC75A1, SLC7A6, SLC9B2, SLC9D1, SLCO1A2, SLK, SLMAP, SLTM, SMAD3, SMARCA4, SMARCC2, SMC1A, SMCO4, SMG1, SMIM11, SMIM19, SMIM30, SMIM5, SMIM7, SMPD1, SMPD4, SMPDL3B, SMTN, SNAPC5, SNRNP200, SNRNP70, SNRPA1, SNRPB, SNRPC, SNRPD2, SNRPF, SNUPN, SNX14, SNX19, SNX21, SNX24, SNX27, SNX5, SOCS2, SORBS2, SOX7, SP100, SP110, SP140, SP140L, SPAG9, SPART, SPATA20, SPATA24, SPATA6L, SPATS2L, SPECC1, SPTAN1, SPTBN1, SREBF1, SRP19, SRPK2, SRSF11, SRSF5, SS18, SSBP3, SSH1, ST6GALNAC4, ST7, ST7L, STARD8, STAT5A, STAU2, STEAP2, STEAP4, STK32A, STRA6, STRADA, STX16, STXBP2, STXBP5, SULT1A2, SULT1A3, SULT1A4, SUMF2, SUMO2, SUOX, SUPT16H, SUPT20H, SVBP, SVEP1, SVIL, SYK, SYNE2, SYNGR2, SYNJ2, SYNPO, SYNRG, SYP, SYT15, SYTL2, SZRD1, SZT2, TACC1, TACC2, TADA2A, TADA3, TAF1A, TAF1D, TAF8, TAF9, TANGO2, TARBP2, TATDN1, TATDN2, TBC1D14, TBC1D5, TBC1D7, TBC1D8B, TBX5, TBXAS1, TC2N, TCAF1, TCAIM, TCEAL4, TCERG1, TCF12, TCF20, TCF3, TCF7L2, TCN2, TEAD2, TEDC1, TEF, TEPSIN, TEX261, TFAP2C, TFDP1, TFEB, TFR2, TGFBR2, TGFBR3, TGIF1, THAP4, TIA1, TIMM8B, TIMP1, TINF2, TJAP1, TJP2, TJP3, TLE2, TLE5, TM4SF1, TMBIM4, TMC5, TMCO1, TMCO4, TMED3, TMED4, TMEM106C, TMEM120B, TMEM125, TMEM126A, TMEM128, TMEM145, TMEM161B, TMEM164, TMEM176A, TMEM201, TMEM230, TMEM234, TMEM237, TMEM25, TMEM250, TMEM33, TMEM41B, TMEM64, TMEM8B, TMEM9, TMEM91, TMEM98, TMEM9B, TMPO, TMPRSS2, TMT1A, TMUB2, TMX2, TNC, TNFRSF10C, TNFRSF12A, TNFSF10, TNFSF13, TNIP1, TNPO1, TNPO2, TNRC6B, TNS1, TNS2, TOR1AIP1, TOR2A, TP53I3, TPGS2, TPM1, TPM2, TPRN, TRABD2A, TRAK1, TRAPPC13, TREX2, TRIB1, TRIM13, TRIM34, TRIM46, TRIM73, TRIP10, TRIP12, TRMT9B, TRNT1, TROAP, TRPM7, TRPV3, TSC2, TSC22D1, TSC22D3, TSEN34, TSPAN12, TSPAN19, TSPO, TSTD1, TTC13, TTC3, TTC39C, TTC7A, TTI1, TTLL3, TTLL5, TTN, TUBB3, TUFT1, TVP23C, TXLNA, TXN2, TXNRD1, TYMP, U2AF1L4, U2SURP, UAP1, UBA1, UBA3, UBA7, UBAP1, UBE2D3, UBE2E1, UBE2J2, UBL7, UBN1, UBQLN1, UBR4, UBTF, UCHL5, UCKL1, UGDH, UGP2, UIMC1, UMPS, UNG, UNK, UNKL, UPB1, UPK3B, UPP1, UQCRQ, URGCP, UROS, USHBP1, USP15, USP33, USP39, USP45, USP53, USP54, UTY, UVRAG, UXT, VCF2, VEGFA, VEGFB, VEPH1, VGLL4, VIM, VPS13A, VPS28, VPS29, VPS9D1, VRK2, VRK3, VSTM1, VSTM4, VWA8, WAC, WASF3, WDFY3, WDPCP, WDR20, WDR27, WDR55, WIPI2, WIZ, WLS, WNK1, XRCC3, XRRA1, YIF1A, YIF1B, YIPF2, YME1L1, YWHAE, YWHAZ, YY1AP1, ZC3H18, ZC3HAV1, ZCCHC4, ZDHHC11, ZDHHC16, ZDHHC4, ZFAND1, ZFAND4, ZFAND5, ZFAND6, ZFP30, ZFP41, ZFP64, ZMIZ1, ZMIZ2, ZMYND11, ZNF106, ZNF141, ZNF185, ZNF189, ZNF215, ZNF219, ZNF223, ZNF226, ZNF250, ZNF260, ZNF280D, ZNF3, ZNF331, ZNF384, ZNF395, ZNF396, ZNF451, ZNF493, ZNF519, ZNF558, ZNF568, ZNF577, ZNF608, ZNF625, ZNF644, ZNF655, ZNF66, ZNF670, ZNF677, ZNF724, ZNF738, ZNF765, ZNF785, ZNF843, ZNF846, ZNF85, ZNG1E, ZNG1F, ZP3, ZSCAN9, ZWINT, ZXDC
